Gene lists read by software from the paper's tables and supplementary files (Rummagene). Names were converted to human gene symbols, whatever the organism studied; row order is not kept.

Genes (251): CXorf65, LCP2, BEX2, KLHL6, IL21R, PSTPIP2, STX11, LAPTM4B, KCNJ10, UCP2, TIGIT, PTH2R, GBP5, VNN2, NCOR2, IL2RB, KLRB1, CD52, SCD5, IRF6, TBC1D10C, CYP46A1, MEGF6, RASGRP1, BTN3A2, LPAR5, LCK, RASSF5, GNAL, FCRLB, DUSP4, CCRL2, TRAT1, AGR3, CD5L, CCR2, IL2RG, CRTAM, ADRB2, LAT, CDHR1, LILRB2, RSAD2, ARG2, SECTM1, ANKRD22, GBP2, GCH1, OAS2, SIGLEC10, CD7, GZMB, RBM20, CCL4, GSTM3, IPCEF1, DSP, NLRC5, HLA-DQA1, P2RY10, RESF1, HTRA4, KLRC4, ADGRE1, LAMA1, IRF1, THEMIS, TNFSF13B, GPR27, PPL, CYP39A1, KBTBD8, ST8SIA1, CXCL13, NLRC3, NCF1, CD3D, OASL, C2, MS4A1, ZBED2, PMCH, GBP1, OTOGL, CD96, CYTIP, KCNMB2, LAMP3, PNMA8A, PAK3, STEAP2, PCED1B, PLEK, ATG16L1, CD2, NDNF, MYO1G, EPSTI1, DMKN, GZMA, BTN3A3, C16orf54, UTS2, CCR1, GPR171, SASH3, CD27, CST7, MAP4K1, BANK1, PRKCD, ITK, REEP1, XAF1, CD8A, SPI1, LAIR2, PYCARD, CLEC2D, ICOS, IDO1, MCUB, JCHAIN, ZC3H12D, ACSL5, ELAPOR2, CTSW, NCKAP1L, TOX, NRCAM, PIK3R6, CD274, PLEKHO1, GZMK, GATA3, CEBPA, LY75, IFNG, CXCR6, APOC1, SKAP1, CD69, UGT2B17, GZMH, KLRC3, BOK, GPR18, PDE3B, LAX1, CXCL11, LSP1, FYB1, TYMP, CCL5, BEX1, DUSP2, PATL2, SOSTDC1, PRKCQ, MX1, ISG20, JAKMIP1, ABHD3, CD3E, KLHDC7B, SYTL1, GDF15, MICB, TMPRSS3, OLFM1, CCR7, ITGAL, SIGLEC1, HHIP, STAT1, IRF7, FDCSP, SHROOM2, UBASH3A, ARHGAP9, DOCK10, GBP4, TRAF3IP3, PVRIG, CD72, CD300LF, SH2D2A, IL10RA, EOMES, PTPRCAP, FCRL3, BCL11B, CALHM6, CXCL9, CORO1A, TNFRSF9, TMEM154, BTLA, SAMD9L, MX2, MAEL, PSTPIP1, AIM2, HLA-DQB2, NOD2, SCGB2A1, CXADR, CD247, SMIM43, NBL1, HAMP, DENND1C, HLA-DRB4, NKG7, GSTO2, NELL2, PYHIN1, CCR5, SAMD3, MYH8, IL7R, STK17B, SAMD9, CXCL10, CD70, PTPN22, FASLG, LAG3, SIDT1, SLAMF8, DEFB1, VEPH1, RHOH, DDIT4L, TDRD6, ISG15, CAMK2N1, CD3G, HENMT1, PRF1, FCMR, CA11, FHOD3, ZAP70, RAC2, ADTRP, RYR1, REG1B, PLAC8, HOXA5, TNFSF9
Column: aging-12-102841-s003..xlsx-green_module-Supplementary_Table_3_Genes_of_green_module_and_Matascape_enrichment_analysis_result
Caption: most highly enriched terms were Lymphocyte Activation, Adaptive Immune Response, and Cytokine-mediated Signaling Pathway (**Supplementary Table 3**)

Paper: PMC7066925
